Source: Rummagene, which extracts columns of genes from supplementary tables. Genes are given as human symbols even where the study used another organism, and not in the table's order.

Genes (15): MS4A1 CD79A HLA-DPB1 DUSP4 CTSW HLA-DRB5 GZMA GNLY CST7 CD74 HLA-DRA CCL5 PRF1 GZMB NKG7
Column: 41598_2025_23000_MOESM1_ESM.pdf-4-Cluster_12_0

Genes (15): S100A8 CSTA AIF1 GNLY IL1B S100A4 TYROBP S100A12 LGALS2 FCN1 CST3 CXCL8 S100A9 LYZ CD14
Column: 41598_2025_23000_MOESM1_ESM.pdf-4-Cluster_12_2

Genes (10): CD3D LTB HLA-DRA IL7R LEF1 MAL DCBLD2 NR3C2 MS4A1 PCSK1N
Column: 41598_2025_23000_MOESM1_ESM.pdf-4-Unnamed_0

Genes (12): ANK3 RNF157 RHPN1 OBSCN SUMO4 SERINC5 RASGRF2 DOCK9 PDE3B DGKH BCL11B CUBN
Column: 41598_2025_23000_MOESM1_ESM.pdf-4-Unnamed_2

Genes (15): TNFRSF11A IGFBP4 RAB38 PDE6G GZMK TNFRSF18 CD7 XCL2 SPTSSB KLRC1 KIR2DL4 GPR82 XCL1 CTSW GNLY
Column: 41598_2025_23000_MOESM1_ESM.pdf-5-Cluster_16

Genes (14): MAP1A IL3RA PTCRA SCT SMIM5 CLEC4C PLD4 TPM2 LRRC26 LILRA4 SMPD3 PTPRS SERPINF1 DNASE1L3
Column: 41598_2025_23000_MOESM1_ESM.pdf-5-Unnamed_2

Genes (15): CD22 PAX5 UGT8 CIITA TTN ZC3H12D AFF3 MS4A1 NIBAN3 POU5F2 CCSER1 RALGPS2 WDFY4 FCRL2 CCDC141
Column: 41598_2025_23000_MOESM1_ESM.pdf-6-Cluster_18

Genes (15): TRIM58 ACRBP MYL9 GNG11 ESAM PRKAR2B ITGA2B NRGN CA2 SPARC DMTN CLU PPBP ARHGAP6 SNCA
Column: 41598_2025_23000_MOESM1_ESM.pdf-6-Unnamed_0

Genes (15): MS4A7 C5AR1 CST3 LST1 CDKN1C AIF1 CTSL MS4A4A LRRC25 SERPINA1 BATF3 HES4 LILRB2 CKB CFD
Column: 41598_2025_23000_MOESM1_ESM.pdf-6-Unnamed_2

Genes (15): ALDH2 CD33 LYZ CD1C CLEC4A IL13RA1 UPK3A CST3 CPVL PKIB HLA-DRA PHLDA2 NDRG2 FLT3 CLIC2
Column: 41598_2025_23000_MOESM1_ESM.pdf-7-Cluster_22

Genes (15): MAP7 SOCS2 MYB EGFL7 PRSS57 SPINK2 HEMGN IGF2BP2 FLT3 KRT18 CD109 MDK FHL1 H1-0 LAPTM4B
Column: 41598_2025_23000_MOESM1_ESM.pdf-7-Cluster_24

Genes (17): CST7 KLRF1 ITGA2B CTSW SPON2 NRGN ACRBP DMTN MYL9 GNG11 NKG7 PPBP SH2D1B KLRD1 GZMB PRF1 GNLY
Column: 41598_2025_23000_MOESM1_ESM.pdf-8-Unnamed_3

Genes (26): FCN1 CD14 VCAN LTB CST3 LEF1 FLT3 FPR1 SPINK2 PCSK1N IL7R CD109 MDK LAPTM4B EGFL7 DCBLD2 PRSS57 S100A9 MS4A1 MYB MAP7 S100A8 HEMGN LYZ S100A12 CLEC4E
Column: 41598_2025_23000_MOESM1_ESM.pdf-9-IGLV2-11

Genes (26): TNFRSF4 MCM10 UHRF1 RAD54L LYZ KLK1 NDRG2 CST3 CKAP2L FLT3 PKIB BANK1 UPK3A CLIC2 CEP55 CD79A CDCA7 CD1C BLK CDT1 CLSPN SNCA COCH MS4A1 EBI3 SLC27A2
Column: 41598_2025_23000_MOESM1_ESM.pdf-9-ESAM

Genes (19): CTSL MS4A1 SERPINA1 VPREB3 TCL1A CFD LST1 MS4A7 DBNDD1 FCER2 ELL3 CDKN1C AIF1 CST3 FAM177B MS4A4A ZDHHC19 CKB CD200
Column: 41598_2025_23000_MOESM1_ESM.pdf-10-IGLJ3

Genes (18): PHLDA2 CD248 TCF7 MAP1A SMPD3 SCT NELL2 CELA1 LEF1 CLEC4C TPM2 LRRC26 IL7R PTCRA LILRA4 MAL PTPRS ADTRP
Column: 41598_2025_23000_MOESM1_ESM.pdf-10-CPVL

Genes (9): ISG15 SYK IL6 SOCS3 NFKB1 HSPA5 CYBB IRF7 TNFSF13B
Column: 41598_2025_23000_MOESM1_ESM.pdf-18-chKGs

Genes (11): TP53 PTEN BIRC5 TYMS RELA IL12A KIF20A PPARG CDK1 AURKB STAT1
Column: 41598_2025_23000_MOESM1_ESM.pdf-24-Independent

Genes (8): PTEN RELA CDKN1C TP53 KIF20A KCTD14 PPARG CDK1
Column: 41598_2025_23000_MOESM1_ESM.pdf-25-Key-genes

Paper: PMC12606108
